Paper: PMC10883647
Gene lists read by software from the paper's tables and supplementary files (Rummagene). Names were converted to human gene symbols, whatever the organism studied; row order is not kept.

Column: fmicb-15-1352315.nxml-Table_2-Target
Genes (10): STX5, IFNG, SDHA, TBP, YWHAZ, PPIA, ACTB, HMBS, CD163, RPL19
